Paper: PMC10137633
Source: Rummagene, which extracts columns of genes from supplementary tables. Genes are given as human symbols even where the study used another organism, and not in the table's order.

Column: genes-14-00828.nxml--Gene
Caption: of the association between each PRS and BMD on cognitive function was described in **Table 5**  Interaction effect analysis of the association between PRS and bone mineral density on MCIORATG12BCL11BCACNA1CCCKARNR3C1PRKCARAC1TRPM1Total
Genes (8): ATG12, NR3C1, TRPM1, PRKCA, RAC1, CCKAR, BCL11B, CACNA1C
